Source: Rummagene, which extracts columns of genes from supplementary tables. Genes are given as human symbols even where the study used another organism, and not in the table's order.

Genes (6): KRAS LZTR1 NRAS PTPN11 RAF1 SOS1
Column: 18_2023_Article_5058.nxml-Table_1-Subject

Paper: PMC10796532
